Paper: PMC11544451
Source: Rummagene, which extracts columns of genes from supplementary tables. Genes are given as human symbols even where the study used another organism, and not in the table's order.

Column: GBB-23-e70007-s003.xlsx-legend-Tab
Genes (18): RPS27 RPS18 RPS15 RPS13 RPS24 RPS17 RPS16 RPS28 RPS21 RPS20 RPS29 RPS19 FAU RPS5 RPS26 RPS23 RPS25 PSMD1
